Paper: PMC12560525
Source: Rummagene, which extracts columns of genes from supplementary tables. Genes are given as human symbols even where the study used another organism, and not in the table's order.

Column: 13104_2025_Article_7419.nxml-Table_1-Gene
Genes (7): IL1B, IL6, THY1, BCL2, BAX, ACTB, TGFB1
